Paper: PMC8302731
Gene lists read by software from the paper's tables and supplementary files (Rummagene). Names were converted to human gene symbols, whatever the organism studied; row order is not kept.

Column: 41467_2021_24705_MOESM2_ESM.xlsx-Sheet1-GID
Caption: due to the IVS20 + 6 T > C mutation. It lacks complementarity to U**1**  supplementary data 1
Genes (543): APAF1 PRR5 SLC46A1 SNX5 DOLPP1 CFAP119 YLPM1 LRRFIP2 CREM MON1A TMEM117 DNALI1 PTDSS2 RPP14 TTC39B RAB28 LRRC23 IL17RC COA1 GXYLT2 DNAJC16 GGCT KANK1 TTLL4 PRDM15 PEX3 TRIM55 LDAH PTBP2 NUP155 STIL PGAP2 ACOT11 KAT7 RXRB D2HGDH DENND4A TRIM16 SPRING1 TK2 SUPT20H GTPBP10 ANKRD27 SLMAP CXorf38 CLTCL1 AASDH METTL16 FHL3 RUFY2 HECA EPB41L3 ENOSF1 SFI1 CDC25A ST7 KRT15 AMZ1 STPG1 VLDLR LYN SCMH1 CABYR ODF2L CRTC1 SLC49A3 DOCK7 RTTN OAZ3 BRCC3 ZMYM6 ACACA ADARB1 NEK11 OTUD3 MSH5 KLHL2 KYAT3 NUP153 HMCN1 PODNL1 PARP3 BAIAP2L2 CCDC150 EBPL MKNK1 KNOP1 TEP1 CMC1 RAF1 FAM24B CCNYL1 ZNF561 IMMP1L ADCK1 ENTR1 NUP54 SLC35D4 UEVLD ADAM23 NBPF14 SMAD5 MAN2C1 IGF2BP2 NF1 PGPEP1 OMA1 RGS14 TCTN2 ZNF821 IFT38 DYNC1I1 HACE1 YTHDC2 PARP6 ACVR1B IKBKB MFSD8 GMIP ALKBH8 APEX2 SCLY DDR1 DONSON TSEN2 PDPR NOTCH3 CEP295 SMPDL3A ZKSCAN5 DRC8 PLEKHA2 PELI3 DZIP1L ZNF35 ZBTB1 B3GALNT1 JMJD1C EED MCCC2 CHEK2 MFF CSAD TAF1A QTRT2 POLE2 RIPK2 LHFPL2 TBC1D5 TMEM220 PIEZO1 ELP1 TERF2 SMC6 HDAC10 CERT1 TMEM68 LTBP3 OFD1 PHF8 ARHGEF25 EIF5 RITA1 CUL9 IFI44 BAALC DHX58 SLC25A40 EFR3B ZNF185 MEGF6 SNX25 DSN1 MACROD1 ZNF419 VEGFA SNED1 ZBTB24 OCRL POM121C ALG13 C20orf96 LTBP4 NGLY1 PHF7 STK40 L3MBTL3 NCF2 EGLN1 TMEM116 NAA40 ZNF692 CLIP4 TATDN3 TMEM267 GUF1 DPH7 SEC61A2 ZDHHC13 SLC37A2 PTPRB AMDHD2 TTC8 HRAS PPARA KIF18B ERICH1 POLM CCDC127 ZNF202 TMEM131L MRPL48 SEC16B SBF2 COG7 DCUN1D4 CBFA2T2 NFIA TJP1 TOR2A AXIN1 IPO8 MLLT10 CDIP1 CDK20 ZDHHC20 ITGA7 EYA3 ZNF207 DYRK2 ARRB2 ACOX3 ODF2 ANGEL2 CEP19 RBSN CDC7 ABCD4 MTMR12 AGO4 MTRR DNASE1 PHC3 PRDM5 RUNX1 CDK10 PUSL1 ARMC8 ARHGEF39 ANK1 ENTPD6 CENPP LY96 MTO1 SPAST AHI1 TMEM132A LETM2 FUZ PPP4R3B TEX30 RBM41 AFMID RAB3A MED15 PLEKHA4 EHMT1 ATG5 MOCOS FMR1 MPDZ SLC66A1 COQ3 PAN2 CHURC1 DAG1 CTBP2 CSF2RB PGS1 SPHK2 RTEL1 ALPK1 EIF2AK4 TFCP2 ETV1 PFKM RPS6KC1 CPT1C PIP5KL1 ST6GALNAC4 CDKL1 PBRM1 BAZ1A NEXN SLC2A8 FOXN3 AKAP11 XRRA1 SIGIRR AUH NHLRC3 YDJC MROH1 SPATA7 SP3 ZNF195 FIRRM KMT5B DSTYK METTL8 NEURL1B EP400 SENP6 CTDSPL NEK3 KATNIP CDH24 MATN3 FBXO38 SLC25A23 DENND1B MED30 PLSCR1 MELK MRPL9 PSG4 NEDD1 PRDM8 C19orf44 SH3PXD2A SNX13 USP4 MDC1 MPHOSPH9 PPM1K ZNF76 CACHD1 MCAT PHF20 PARD3 CNOT8 DGKI ZUP1 DENND1A TMEM62 TMEM150A NR1H3 RBM38 POLR2D CENPO ALAS1 PCCA ERCC6 PARD3B CRYZ ZNF280D NEDD9 TCERG1 MRAS VPS26C ZNF446 RNF8 RALGPS2 CLCN6 SLC25A32 PIF1 PTEN CAMK1 HYAL3 POT1 CDK17 MAZ UPF3A CEP76 DTNB PPP1R35 BRF1 NUDT7 SEPTIN9 PHC1 CSPP1 CYP20A1 TMEM9B HEMK2 PPP6R3 RFX8 DNAAF9 RAPGEF1 BCAS3 INTS8 SLC25A26 REPS1 USP54 PCM1 MTMR14 DET1 MPI COL13A1 IL17RE ZC3H3 CDKN3 FAM111A IL7R FBXO25 ATP13A3 POLR3B PEA15 USF2 CPEB1 MND1 TXNRD3 PHKA2 TATDN1 NPAS1 IQCK WASHC5 OSGEPL1 ECT2 E2F6 ATAT1 TRIM33 ANO4 PDGFA CTNS PALB2 EXTL1 BLTP1 EPB41L1 TRPV4 DCAF16 ZC3H4 ZNF506 HACL2 KIAA0586 METTL23 MYEF2 STAU2 TSPAN10 ANKRD13C FLT3LG LPIN3 SNX14 PCNX4 FYN UBR3 TMCO4 ZSCAN32 PARP11 NSMCE2 PLOD3 MARF1 ARID5A ZCCHC10 XRN1 TAFAZZIN POC1B BBX TUT4 PLXNC1 CHTF18 DNM1 TMEM14C MIMS1 SLC12A9 HLCS ZDHHC16 AKT2 PKIG GABBR1 VSTM2L PLEKHG2 ARAP1 NPM3 DNASE1L1 SLC15A4 MYO9A MKS1 PDLIM4 TASOR2 RSF1 RBMS3 REPIN1 BORA FGF5 STX3 RAD51D RFX2 PHF14 ALS2CL BMAL2 BRCA1 TTLL11 ZFAND1 REX1BD ZNF641 AHCTF1 DBF4B DNAAF2 CEP70 ARHGAP12 ATP2B1 MON2 FBLN7 ANKMY1 SLC27A1 HPS5 TM2D3 BAG4 TCF4 AP1M2 RPAIN G2E3 RBM10 RNF212 UBXN11 CFAP300 TULP3 RUNX2 OXR1 HDAC8 BANP OXNAD1 SH2B1 DERA RELL2 ELMOD3 TOP6BL TUB CDC45 HAUS2 PTCD2 FAM13B NPAS2 DOCK6 WDR37 NAV3 CRYL1 SYTL2 TRIM26 MAST3 XPNPEP1 STYXL1 SIK3

Column: 41467_2021_24705_MOESM2_ESM.xlsx-Sheet1-Symbol
Caption: due to the IVS20 + 6 T > C mutation. It lacks complementarity to U**1**  supplementary data 1
Genes (543): ZNF195 CHTF18 ALKBH8 PAN2 LTBP3 ARHGAP12 CXorf38 ODF2 KLHL2 LTBP4 RFX2 SLC25A26 SP3 ZNF202 XPNPEP1 IGF2BP2 BAG4 FBLN7 MIMS1 CERT1 RBM41 PCM1 CENPP OCRL EGLN1 LDAH PTDSS2 YDJC ACACA EBPL EP400 FIRRM SLC25A40 L3MBTL3 BANP CTBP2 CUL9 TERF2 MON1A TTC8 ZNF185 MATR3 RUNX2 NGLY1 TEP1 KATNIP DONSON HLCS HECA NCF2 SMPDL3A ZBTB24 CPT1C CEP295 RALGPS2 CLCN6 ZDHHC16 VEGFA RTTN MLLT10 BRF1 MTRR IL17RE ATP2B1 WDR37 NHLRC3 CDC25A E2F6 HPS5 TUT4 NAV3 TRIM55 DNAAF2 FAM24B B3GALNT1 LETM2 TSEN2 SNX14 ODF2L UEVLD BAZ1A D2HGDH METTL23 SLC35D4 GXYLT2 RIPK2 MED30 NPM3 SH2B1 TRIM16 OMA1 SNX25 CDKL1 TMEM117 METTL16 SLC37A2 ZSCAN32 DOLPP1 AKT2 RAPGEF1 ARMC8 SNED1 CFAP300 FBXO38 PELI3 SLMAP RGS14 RBM38 DNASE1 TASOR2 CMC1 AMZ1 ARHGEF25 CRTC1 CBFA2T2 ANKMY1 DNM1 IKBKB VPS26C CHURC1 RAD51D RPAIN TJP1 CDK10 DCUN1D4 PTPRB PRDM15 MRPL9 BORA SPRING1 PPP1R35 ST6GALNAC4 XRN1 GGCT CDIP1 LYN TRPV4 MKS1 RPS6KC1 MFF ADAM23 TTC39B NFIA PARD3B POLM SLC15A4 RSF1 TMEM131L SIGIRR RBSN POT1 EXTL1 DERA POM121C CRYL1 UBXN11 NR1H3 DNALI1 POLE2 DNAJC16 SNX5 CSAD ADARB1 DSN1 ZNF419 TBC1D5 NEDD9 CDH24 OXNAD1 CPEB1 NEK3 MFSD8 PPP4R3B FOXN3 PFKM ZKSCAN5 PPM1K MND1 ENTPD6 PPARA ENTR1 PARP11 CHEK2 SIK3 CENPO PEX3 USP4 ZMYM6 PODNL1 ZNF561 SYTL2 CLTCL1 IL17RC NEDD1 MRPL48 PLSCR1 MDC1 COL13A1 AXIN1 AP1M2 OTUD3 NEK11 OAZ3 MPHOSPH9 SBF2 USP54 PIEZO1 DZIP1L DYRK2 DNASE1L1 CLIP4 NEXN SFI1 PKIG ENOSF1 LRRFIP2 TMEM150A ZNF641 NUDT7 UPF3A SCLY BAIAP2L2 TMEM220 EHMT1 DNAAF9 SNX13 PSG4 RAB3A PALB2 REPIN1 DTNB MAN2C1 PLEKHA2 HACE1 TTLL4 CDC7 ELP1 POLR3B TULP3 TK2 TCF4 ALAS1 AKAP11 RITA1 STK40 ARRB2 ZNF76 ARAP1 HDAC8 MAST3 RBMS3 SLC12A9 BAALC MKNK1 SPAST PARP3 ANK1 MROH1 PGAP2 VSTM2L PTEN ANGEL2 EIF2AK4 KAT7 AMDHD2 DHX58 TM2D3 CDC45 MTMR14 NPAS1 FLT3LG KMT5B ZBTB1 CSPP1 ANO4 ERCC6 MRAS HAUS2 LHFPL2 RUFY2 MCCC2 PARD3 CEP70 OXR1 CNOT8 NAA40 AHCTF1 CAMK1 NEURL1B ARHGEF39 TOR2A TSPAN10 PDPR MSH5 PARP6 DCAF16 DBF4B PIF1 EPB41L3 DENND1B IPO8 ZNF821 NUP54 CDK17 ZC3H4 BMAL2 RAF1 ZUP1 MEGF6 EYA3 QTRT2 GABBR1 MPI PTCD2 RPP14 POLR2D ZNF207 CDK20 UBR3 DENND4A PHF7 AHI1 MOCOS ARID5A PGS1 STX3 MPDZ PHF20 IQCK CDKN3 METTL8 PHF8 XRRA1 NUP153 SLC25A32 HYAL3 NF1 IMMP1L CFAP119 ZC3H3 PLOD3 PRDM5 C19orf44 PLEKHG2 MON2 ALG13 COG7 PBRM1 ALS2CL FYN HMCN1 PCCA CSF2RB ANKRD27 MYO9A TUB ZNF692 USF2 VLDLR PGPEP1 ZFAND1 EIF5 EPB41L1 MCAT ZNF446 NSMCE2 TRIM26 ATG5 MAZ PCNX4 PRR5 RXRB POC1B ATP13A3 RNF212 IFI44 SMC6 RNF8 TMEM132A SEC61A2 TXNRD3 PHC1 DRC8 DOCK7 RFX8 KRT15 ALPK1 PRDM8 CYP20A1 CTDSPL BBX CTNS ETV1 STPG1 ZCCHC10 DSTYK NOTCH3 STIL KNOP1 HEMK2 TMEM267 DGKI ACOT11 INTS8 TMEM62 TATDN1 DAG1 MTO1 FBXO25 ZNF35 YLPM1 ZDHHC20 FHL3 CCDC127 SPHK2 CEP19 MATN3 STYXL1 ITGA7 GUF1 TATDN3 PLXNC1 CABYR FAM13B PUSL1 RBM10 MARF1 SLC25A23 MACROD1 REPS1 SENP6 OSGEPL1 SH3PXD2A CACHD1 PLEKHA4 PHF14 EFR3B ATAT1 ACOX3 PIP5KL1 BLTP1 SPATA7 NPAS2 TAF1A SCMH1 TFCP2 TMEM116 C20orf96 IFT38 KYAT3 YTHDC2 RELL2 APAF1 OFD1 MED15 REX1BD PDGFA COQ3 DPH7 SUPT20H DENND1A ZNF280D DOCK6 ABCD4 SMAD5 SLC2A8 TRIM33 SLC46A1 MELK MYEF2 NUP155 TSTD3P EED SEC16B CREM COA1 GMIP CCDC150 SLC49A3 WASHC5 TTLL11 HACL2 ST7 PHC3 PEA15 MTMR12 LPIN3 TMCO4 BRCA1 BRCC3 CEP76 RUNX1 PPP6R3 RAB28 SLC66A1 ANKRD13C SLC27A1 LRRC23 HRAS PDLIM4 APEX2 G2E3 STAU2 AGO4 HDAC10 ZDHHC13 ADCK1 KIF18B TCERG1 FGF5 DDR1 TCTN2 CRYZ ACVR1B JMJD1C DYNC1I1 TEX30 NBPF14 AASDH DET1 KANK1 ECT2 PTBP2 AFMID IL7R LY96 TOP6BL BCAS3 KIAA0586 FAM111A AUH ERICH1 ELMOD3 RTEL1 GTPBP10 ZNF506 CCNYL1 TMEM68 TMEM14C PHKA2 FMR1 FUZ TMEM9B
